Source: Rummagene, which extracts columns of genes from supplementary tables. Genes are given as human symbols even where the study used another organism, and not in the table's order.

Genes (213): ADAM9, AKAP5, ANAPC11, ANXA4, AP3B1, APOB, APOE, APPL2, ARHGAP6, ARHGEF10, ARMC10, ATAD2, ATP5F1A, ATP6V0A4, ATRX, ATXN3, B3GALT2, B3GALT4, BAG6, BANK1, BDH2, BICD1, BMAL1, BMP6, BOK, BRIP1, C9, CADPS, CALB2, CALR, CAV1, CCAR2, CCND3, CD177, CD7, CD81, CDK5R1, CEMIP, CEP135, CHID1, CHMP1A, CHST12, COPS2, COX18, CRB2, CSRNP3, CTIF, CYP4F2, DROSHA, ECHDC1, ERAP1, FZD7, GADD45GIP1, GHRL, GID4, GMNC, GPD2, GPR37, GPRC5A, GPX1, GRB2, GRIK2, GRM7, GSDMD, GTF2H2, GUCA2A, H3-3A, HAMP, HDAC8, HIF1A, HLA-DOB, HLA-DRB5, HMGB1, HNF4A, HPX, HSF1, HSF4, HSPA1A, HSPA5, ICAM1, IFNE, IGF1R, IGSF22, IHH, IKBKB, ITGAM, KIF4B, KLF4, KMT2A, LAG3, LEF1, LLPH, LOC102724197, LPCAT1, LRP1, LRP2, LSM1, MAP2K4, MARK4, MBD5, MCIDAS, MCM5, MGAT3, MIF, MKKS, MNAT1, MRPS18B, MT4, MYC, MYH11, MYO1C, MYOC, MYOM1, NCOR1, NCOR2, NETO1, NFKBIE, NKD1, NKX3-1, NKX6-1, NLE1, NPAS1, NTRK3, NUP133, NUP155, OPRL1, OR4C5, ORMDL2, OTUD6B, P2RX5, P2RY1, PAK1, PAK3, PBX1, PDGFA, PDGFB, PECAM1, PHYH, PLN, PMM2, POR, PRKAA1, PRKACB, PRKDC, PROP1, PSEN1, PSMB7, PSMD4, PSTPIP1, PTGER2, PTGIR, PTGS2, PYCARD, RAB11A, RAN, RAP2C, RBM23, RHOA, RNF25, ROPN1L, RPL17, RPL37, RPRM, RPS4X, RYR2, S100A1, S100A9, SEMA3G, SESN2, SGTA, SH3TC2, SIAH1, SLC2A5, SLC4A1, SLC6A19, SLITRK2, SMAD4, SOX17, SOX6, SPAG1, SPTBN5, SSH2, STAT3, STAT4, STAT5B, STK32C, SULT2B1, SYBU, SYNGAP1, SYT17, TAC1, TAF10, TBCD, TBL1XR1, TBX1, TBX3, TGFB1, TMPRSS3, TNR, TTK, TUBA4B, TUBGCP6, TWF1, UBE2D1, UBE2Q1, VPS18, VPS41, VPS4B, WIPF1, WNT7A, WT1, YWHAE, ZIC1
Column: bt-30-1-98-supple2.xlsx-GO_BP-Unnamed_602

Genes (215): ABCC8, ABCG1, ANG, ANGEL2, APBA1, APP, ARRB2, ASAH1, ASAH2, ATP8B4, B3GALNT1, B3GALT1, BAAT, BAG5, BARD1, BIRC3, BIRC5, BLTP1, BMP7, BRCC3, BST1, BTBD18, CACNA1A, CAPG, CAPN1, CASR, CAV1, CD200, CDK10, CDK12, CHMP3, CNTN2, COP1, CTR9, DBNL, DNAJA1, EAF2, ESPL1, FAT4, FFAR4, FHDC1, FHOD1, FZD9, GADD45B, GCNT3, GINS3, GPI, GRID2, GUCA2B, H3-3B, HK1, HLA-DPA1, HLA-E, HMGB2, HNF1B, HORMAD1, HRAS, HSP90AA1, HSPA1B, ICAM1, IFT122, IFT52, IGF2, IL1A, IL1B, IL1R2, INO80, IQGAP1, ISG15, ITGAV, ITSN2, KCNRG, KRT18, LAMP1, LEP, LHX2, LMO4, LRP2, LSM3, LSS, LST1, LYN, MAP3K6, MAPK1, MCM6, MLH1, MMP8, MRPL42, MTBP, MTPAP, MYL2, MYLIP, MYO10, MYOD1, MYPN, NCKAP1L, NFKBIL1, NHERF1, NIT2, NLE1, NLRP2, NLRP2B, NME5, NODAL, NOS2, NPAS2, NR4A3, NSMCE2, OPRK1, OR13G1, OR51E2, OTC, P2RX7, P4HB, PAM, PDCL3, PDGFB, PDGFRA, PENK, PIK3CA, PLEKHO1, PLXNA3, PMAIP1, POM121L12, POU3F3, PREX1, PRKAA2, PRKACA, PRKACG, PRKN, PROX1, PSMA1, PSMB8, PSMD5, PSMD6, PSMD9, PTCD3, PTGFR, PTN, PTPN11, RAB4B, RAB7B, RANGAP1, RANGRF, RAPGEF1, RASAL1, RBPMS2, RGMA, RIC3, RIMS2, RIPK1, RIPOR2, RNF31, ROR1, RPL18, RPL37A, RPS4Y1, RSPH4A, RUNX1, RYR3, S100A11, S100A14, SAT1, SCAI, SCN1A, SFRP1, SHH, SLC22A11, SLC25A5, SLC30A5, SLC35D3, SLC3A2, SLC4A2, SLC4A5, SMPD3, SNAP23, SNCA, SOCS2, SP100, SPATA20, SPATA9, SPINK2, SSNA1, STAT5A, STK26, SUV39H2, SYT7, TACR2, TBX1, TCEA1, TGFB2, THADA, TMEM59, TMOD2, TNFSF4, TNIP3, TP73, TRIM39, TRIM46, TRIM62, TRPV2, TUBA4A, UBE2D3, UFD1, UMODL1, VANGL2, WNT11, WNT3A, WSB2, XBP1, XK, ZCCHC4, ZFP36L2, ZNF639, ZP4
Column: bt-30-1-98-supple2.xlsx-GO_BP-Unnamed_603

Genes (212): ABCB5, ACER2, ACSS2, ADGRB2, AKR1B10, ANGPTL4, APOD, ARHGDIA, ATAD5, ATP6AP1, ATP6V0E1, ATXN3, B3GALT2, BAG4, BCCIP, BMP8B, BRCA1, CACNA1C, CACNG5, CAMK2A, CAPN3, CARMIL1, CASK, CASP8, CAV1, CAV3, CCR2, CD8A, CEACAM1, CEP57, CFAP157, CFLAR, CHMP6, CLOCK, COMMD9, DDX39B, DHFR, DNAJA1, DYNLL1, EHMT1, EPPK1, EXO5, FAM20C, FBXO43, FFAR4, FMN2, FMNL1, GALNT10, GDF6, GMCL1, GPIHBP1, GPLD1, GPR174, GPS1, GRAMD1A, GRN, GUCA1A, HAS2, HFE, HIF3A, HIPK2, HK2, HLA-DPB1, HLA-F, HMOX1, HOXA5, HRC, HS6ST1, HSP90AB1, HSPA1A, HSPA6, HTR2A, IFT74, IGF2, IGFBP5, IL1B, IL2, IL23A, ITGAX, JPH2, KDM3B, KLF9, KSR2, LATS1, LGR5, LHX4, LRP4, LRSAM1, LTA4H, LTBP4, LZTS2, MAP3K20, MBTPS1, MCM7, MCTP1, MCTS1, MED4, METTL3, MLST8, MMP12, MMP8, MMP9, MRPL20, MYDGF, MYL3, MYOG, NAA10, NADK, NCK1, NMNAT1, NOS1, NOS1AP, NPM1, NPR2, NRXN1, OPRL1, OR52N1, OXCT1, P2RY6, PAF1, PAK3, PARP6, PAWR, PDGFRB, PEBP1, PF4, PGLYRP4, PLOD1, POU3F4, PPM1F, PPP2CA, PRKACA, PRKACG, PRKAR1A, PRKN, PRSS50, PRTG, PSMA2, PSMC2, PSPC1, PTEN, PTH, PTPRB, PTPRC, PTPRD, RAB14, RAB24, RAP1A, RBMXL2, RBPJ, RHOB, RNF114, ROR2, RPL18A, RPL38, RPS5, S100A1, SAFB2, SCGB1A1, SCN1B, SDK2, SEMA7A, SENP1, SERPINC1, SERPINF1, SH2D4A, SIGLEC5, SKAP1, SKP1, SLC25A11, SLC25A6, SLC39A4, SMAD5, SMG7, SOD1, SPATA16, SPHK1, SRC, SS18L2, SSH2, STAT5B, STYXL1, TARBP2, TBC1D23, TBK1, TBX3, TCAF2, TCF3, TFAP4, TGFB3, TMUB2, TNFSF14, TONSL, TOX, TP53INP2, TRAPPC4, TRIB2, TRIM62, TRIO, TUBG1, ULBP3, UNC119, USP7, VAMP7, VAV1, WNK4, WWC3, XDH, YTHDC2, YWHAH, ZC3H12A, ZNF219
Column: bt-30-1-98-supple2.xlsx-GO_BP-Unnamed_604

Genes (214): ABHD17C, ACVRL1, ANGPT1, ANK1, ANXA5, APBA2, APOA1, APOBEC1, ARID5B, ATF3, ATP7A, ATRN, B3GALT1, BAX, BIRC7, BRCA1, BRD7, BRK1, C1QL4, C2CD4B, CACNA1C, CACNA1D, CACNG4, CALY, CAPZA1, CASS4, CBFB, CBL, CBR1, CCDC22, CCL2, CD164, CD177, CD68, CD8B, CDC16, CDK5R1, CEP135, CH25H, CHD7, CHMP3, CLCA2, CMAS, CPSF2, CREG1, CUBN, DDA1, DDR2, DERL1, DIMT1, DOK3, DUSP21, DYSF, EGFL7, FBXW7, FOSL1, FUOM, GJC2, GLRA3, GMCL2, GPHRA, GPS2, GRIN1, GRM1, GSTM2, GUCA1B, H3C1, HDAC7, HLA-DPA1, HLA-DQA1, HLA-G, HNF1B, HRG, HSPA1A, HSPA5, HSPA8, HTR2C, IGFBP2, IL2, IL2RA, ISLR2, ITGB2, IWS1, KIF24, KLF3, KNTC1, LBP, LGALS9, LINGO1, LRP6, LRP8, LTBP1, LTC4S, MAP10, MDM2, MINK1, MMP12, MNAT1, MOV10, MRPL13, MYLK, NAA40, NAGK, NDC1, NDEL1, NEDD4, NEK5, NEURL1, NFATC1, NGF, NIBAN2, NIN, NKAP, NLRP2B, NOS3, NOX4, NR3C1, NR4A1, NRF1, NXN, OPN1MW2, OPRM1, OR2B3, OR5AL1, OXT, PAN2, PARN, PAX2, PCBD2, PDE6C, PDGFC, PDGFRA, PDPR, PENK, PF4V1, PFKFB1, PLIN5, PLOD2, PNPLA2, POLE4, POU3F4, POU4F1, PPP1R9A, PPP2CB, PRKAR1B, PRKCQ, PRKDC, PSMA1, PSMA3, PSMB9, PSMC3, PSMF1, PTGS2, PTH, PTK2, PTPRC, PTPRJ, RAB11FIP3, RAB3D, RAP1B, RBPJ, RELN, RHBDF2, RNF14, RPA4, RPL19, RPL39, RPS6, SCARF1, SCIN, SCN1A, SCN2A, SFRP2, SHFL, SIX4, SKIL, SLC26A6, SLC35F4, SLC9A7, SLCO4C1, SMAD6, SMPD1, SOCS3, SOCS5, SOX15, SPG11, SPTBN4, SSRP1, STAT6, SYK, SYT3, TARS1, TBX5, TCAP, TCF7, TCF7L2, TESPA1, THBS1, THY1, TMEM14A, TMEM67, TMSB15B, TNFRSF4, TNFSF11, TPPP3, TRPC5, TSSK1B, TSSK4, UHRF1, UNC119, VAV2, VCAM1, VEZF1, WNK3
Column: bt-30-1-98-supple2.xlsx-GO_BP-Unnamed_605

Genes (215): ACTN2, ADGRE2, ALDH6A1, ANGPT1, APC, ARHGDIB, ATP5F1B, ATP6V1E2, BAD, BAG6, BAK1, BBC3, BCO1, BMP6, BRCA2, CACNA1D, CACNA1E, CALM1, CAMK1D, CAV3, CCL11, CCL5, CCNI2, CCP110, CD8B2, CDK5RAP1, CDKL3, CFAP43, CFP, CLEC4G, CNOT9, CNTNAP1, COX8C, CPNE1, CROCC, CXCR4, DCLRE1B, DLL4, DNMT3L, DOCK4, DRC9, DSN1, DUOX1, DYNLL1, EVL, EZR, FASLG, FFAR2, FHOD1, FZD5, GAB2, GMCL2, GPAA1, GPR65, GRB2, GRIK2, GRIN2A, GUCY2F, H3-4, H3C4, HCLS1, HEG1, HES5, HFE, HIF1AN, HLA-DPB1, HLA-DQA2, HSP90AA1, HSPA1B, HTR3A, IFI16, IFRD1, IGFBP3, IHH, IL18RAP, IL4, IMMP2L, IRF8, JAK3, KCNK16, KCNK4, KDM4A, KDM8, KLHL9, KLK6, LAMTOR2, LBH, LEF1, LGR4, LIN9, LRFN1, LTBP2, LTK, LYN, MAP2K5, MAP3K13, MAPK3, MARCO, MDM4, MED21, MESP1, MMP14, MOCS3, MOS, MRI1, MSH2, MSRB1, MUC21, MUL1, MYLIP, MYO1E, NAE1, NAIP, NDUFAF8, NECTIN1, NEDD9, NFATC2, NGFR, NOX3, NR1I3, NR2F2, NRL, NUP155, NUP88, OAS2, ONECUT1, OR10G6, OR2J1, OXTR, P2RX1, P4HA3, PA2G4, PACSIN3, PALM, PAX5, PCIF1, PDCD1LG2, PDCL3, PDGFRB, PDGFRL, PDIA3, PF4, PFAS, PFKFB2, PHF21A, PINK1, PKIA, PLAAT1, POLR2D, PPARA, PPP1R11, PPP2R1A, PPP3CA, PRKAA1, PRKAG1, PRKAR2A, PRMT1, PRR7, PSMA1, PSMA4, PSMB10, PSMD7, PTGS2, PTPRJ, PTPRS, RABEP1, RAD23A, RB1, RBM8A, RNF7, RPL21, RPL41, RPS6KA1, RSBN1, RUNX1, SAMD4B, SCN1B, SCN2B, SLC26A6, SLC4A3, SMAD7, SOD1, SORBS2, SPP1, SRF, STC2, STX1A, SYBU, TAC1, TCAF1, TCAP, TCF7L2, TCHP, TIAM1, TIPE2, TMEM204, TNC, TRARG1, TRIM67, TRPC6, TSPO, TYRO3, UBE2B, UHRF1, UNC5A, VAMP8, VEGFA, VPS26A, VPS35L, WIPF3, WNK2, XIAP, ZC3HAV1, ZCCHC4, ZEB1
Column: bt-30-1-98-supple2.xlsx-GO_BP-Unnamed_606

Genes (212): ACOD1, ANK2, ARHGDIG, ARRDC4, ASAP1, ASF1B, ATF4, ATP6V0A4, ATP8B1, BARHL2, BAX, BECN2, BMAL1, BMP4, BRAF, BRINP3, C1GALT1C1, C2CD2L, CACNB3, CAPZA2, CAV3, CCL19, CCL24, CCNA2, CCRL2, CD19, CD5, CDS2, CELSR1, CEMIP, CEP63, CHAC1, CLDN18, CLEC1B, CNOT3, COL18A1, COQ5, CTNNBIP1, CYP26C1, DACT1, DCDC2, DLGAP5, DOLPP1, DPM1, ENPP2, ERRFI1, ESPL1, EXOG, FBXL15, FLG2, GDAP1, GLRX2, GPSM2, GPX1, GRAMD1B, GRIK2, GRIN2B, GRK5, GRM2, GSK3A, H3C3, HAND1, HDAC1, HDAC4, HECA, HES1, HLA-DQB1, HLA-E, HOXA5, HRAS, HSP90AB1, HSPA5, IAPP, IGFBP5, IL1A, IL4, IL4R, IL5, IQGAP1, ISG15, ITSN1, JUP, KCNIP3, KCTD1, KIDINS220, KIF18A, KLHL25, KLHL7, LDLR, LRRN1, LUC7L3, LY6G6C, LYN, MAF, MAP3K7, MDFIC, MECP2, MNDA, MPHOSPH8, MPST, MR1, MRE11, MSH3, NABP1, NBR1, NEFL, NEK11, NEK4, NFATC3, NKX3-1, NPFF, NR1H4, NR4A3, NUCLEOLIN, NUP98, OAS3, OR2J3, OR4F5, P2RX1, P2RX3, PAK1, PARN, PDGFRB, PFN2, PGC, PGK1, PGM2L1, PHOX2B, PIWIL2, PJA2, PLPP3, POMGNT1, POU4F1, PPARD, PPP5C, PPP6C, PRKAG3, PRKAR2B, PRKCZ, PRKDC, PRKN, PRL, PRODH, PSEN1, PSMA2, PSMA5, PSMD1, PSMD8, PTPRC, PTPRN2, RAB20, RAD23B, RAPGEF1, RAPGEF2, RBM22, RBM26, RBMX, RGCC, RIPK1, RNASEH2B, RO60, RPL22, RPL36A, RTN4, SAP30, SCG2, SCN2A, SCN3A, SELENOK, SEMA3B, SEMA7A, SHCBP1, SLC11A1, SLC25A33, SLC6A2, SLC8A2, SMC3, SMG8, SNX3, SNX5, SORL1, SPG11, STX16, STX3, SYCE3, SYT15, TBK1, TCF15, TCOF1, TENM3, TGFB1, TIA1, TMBIM6, TMC3, TMSB4X, TP63, TRIM41, TRPM5, TSC1, TSSK6, TUBB2B, UBASH3B, UBE2D1, UBL5, VEGFB, VPS33A, VTCN1, VTN, YBX1, ZEB1, ZMYND15, ZYX
Column: bt-30-1-98-supple2.xlsx-GO_BP-Unnamed_607

Genes (212): ACSS1, ACTN1, ANK3, ANKRD11, APLP1, APLP2, APOE, ASPH, ATG3, ATP2B4, ATP6V0D1, AURKA, BAG6, BARHL1, BIN3, BRD7, BRIP1, BTG1, C1QBP, CAB39, CACNA2D1, CACNG8, CAV1, CCDC88A, CCL21, CCNA1, CD27, CD4, CD5L, CD84, CDC42, CDC50A, CDHR4, CEP70, CFLAR, CKAP5, COX18, CTR9, CUBN, CX3CL1, DBNL, DCHS1, DCPH1, DDX60, DPM2, DUOX1, EGLN1, EIF4A3, FIS1, GCFC2, GPR171, GRIN2C, GSK3B, H3C6, HAND2, HAO1, HDAC11, HDAC2, HLA-DQB2, HLA-F, HMGA2, HMGB1, HOXA7, HRH1, HSF1, HYAL2, ICAM1, ID1, IFI16, IFNA1, IGFBP6, IL1B, IL1R2, IL5, IL6, ING5, INTS13, KARS1, KCNIP2, KYAT3, LEP, LIMS1, LY6H, MAEL, MAFG, MAGEH1, MAPK1, MAPK9, MAVS, MBD5, MED1, MEIG1, MEN1, METRN, METTL4, MKKS, MMRN2, MOG, MRPL18, MSN, MST1R, MTMR1, MYEF2, NCK1, NCKIPSD, NDP, NECTIN1, NF1, NFKB1, NHEJ1, NOS1, NOTCH1, NR1D2, NR4A2, OR14J1, OR2A4, OTOGL, P2RX3, P2RX4, PABPN1, PALM, PARN, PAX7, PCSK5, PDCL3, PDPK1, PGF, PHACTR2, PI3, PICALM, PIK3R1, PILRB, PKD1L3, PLA2G6, PPP2R2A, PRKACA, PRKN, PROX1, PSMA3, PSMA6, PSMC1, PSMD2, PTAFR, PTGES2, PTK6, PTN, PTPRD, PTX3, RAB11A, RAB29, RBBP6, RBM4, RHBDD1, RIPK2, RNF128, RPL23A, RPLP0, RPS6KA3, RSF1, RTN4, SART3, SCN2B, SCN4A, SEC61A1, SEMA5A, SERINC1, SHANK3, SHC1, SKAP1, SLC4A2, SLC6A3, SLC8A1, SMARCC1, SMPD4, SMURF1, SNX16, SOCS5, SOX2, SRBD1, STAT1, STX11, STX4, SV2A, TACSTD2, TARBP2, TET2, TFAP2B, TGFB3, THBS1, THRAP3, TMEM102, TNF, TNFRSF11B, TNFRSF12A, TNFRSF19, TRAM2, TREM2, TRIB2, TRIM33, TRIM67, TTC7A, TTPA, TYROBP, UBE2E1, VEGFC, VPS4A, WAS, WNK1, XIAP, ZBTB7A, ZNF638, ZNF830
Column: bt-30-1-98-supple2.xlsx-GO_BP-Unnamed_608

Genes (207): ABCB1, ACTN3, AIFM1, APOA1, ARFIP1, ARHGEF5, ARRB1, ASAP1, ASPA, ATP6V1H, AURKB, BAX, BBS7, BCL11B, BIRC7, BRMS1L, BST2, BTK, CACNG7, CAMK2A, CAPZB, CAV3, CCDC68, CCL25, CCNB1, CCP110, CD6, CDKL1, CDKL5, CEP72, CHRD, CLEC6A, COL27A1, CPLX3, DDRGK1, DEFB126, DNAJA1, DNAJC5, DOCK7, DOK2, DPM1, EIF4E2, ESRP2, EXOSC3, FADD, FAM53B, FBXW4, FIG4, FTHL17, FZD5, GGH, GJC2, GMPS, GPR132, GPR173, GRIA1, GRIN2D, GRM5, GSN, H1-0, H3C11, HDGFL3, HECTD3, HECTD4, HIPK2, HLA-DRA, HLA-G, HMGB2, HOXB9, HRH2, HSPA9, HTATSF1, ID2, ID3, IFNA2, IGF1R, IGFBP7, IL10, IL4R, IL6, KATNAL1, KCNIP1, KCNK4, KIF16B, L1CAM, LAMA1, LAMTOR2, LGALS9, LGMN, LLGL2, LYN, MAPK3, MBTD1, MEF2C, MIF, MPL, MRPL15, MT3, MTM1, NAA60, NANOS3, NCKAP1L, NCOA3, NDST1, NEB, NFATC2, NFKBIA, NOS3, NOTCH3, NOX5, NPHS2, NSMCE3, NT5C1A, NUCLEOLIN, OPRD1, OR10C1, OR4K1, P2RX4, P2RX5, PAM, PDE2A, PECAM1, PFN1, PGK1, PIGV, PITX3, PLA2G10, POU4F3, PRDM1, PRKAR1A, PRKCA, PRKCB, PRKDC, PROX1, PSMA4, PSMA7, PSMC2, PSMD3, PSMD9, PTCH1, PTEN, PTN, PXN, PYGB, RASSF2, RBM23, RPL24, RPLP1, RPS6KB1, RPTOR, RRN3, RUNX3, S1PR4, SBK2, SCN3A, SCN4B, SCPEP1, SERPINB9, SERPINH1, SFI1, SH3PXD2B, SIX6, SLC23A2, SLC25A24, SLC30A10, SLC4A1, SLC6A4, SLC8A3, SLFN11, SPHK2, SPTBN5, SRC, STAC2, STAT5B, STK11, STX10, TAS2R60, TCAF1, TCF21, TCTN1, TDP2, TEKT3, TFF2, TGFBR2, THOC1, TIA1, TLR1, TMBIM1, TMEM179B, TNFRSF12A, TNNT2, TREML2, TWIST1, UBE2E2, UCN, UHRF1, UIMC1, UTF1, VIL1, WDR35, WEE2, WIPF1, WNT3A, ZBTB7B, ZC3H12A, ZFAND6, ZSWIM5
Column: bt-30-1-98-supple2.xlsx-GO_BP-Unnamed_609

Genes (211): ABCB4, ABR, ACD, ACER2, ADIPOR2, AHI1, ANAPC1, ANXA2, APBB2, AQP8, ARHGEF16, ARPIN, ARTN, ATAD5, ATG13, ATP5F1C, AURKC, BAD, BCL2, BECN1, BMPR1B, BRAF, BTK, C1QBP, CACNB2, CACNG6, CBX2, CCDC22, CCN1, CCNB1, CD28, CD81, CDK1, CEP290, CFAP44, CHRD, CIAPIN1, CTPS2, CYCS, DACT1, DDX60, DGAT2, DMAP1, DPM2, DTNBP1, DYNAP, EIF2AK4, EXOSC1, F11R, FERRY3, FFAR4, FKBPL, FZD3, FZD9, GIT1, GNG2, GRAMD1A, GRIK2, GTF2A1, GTF2A2, H3C8, HES1, HLA-DRB1, HLX, HMGB3, HORMAD1, HSPA2, HSPB1, HTR1A, HTR1B, HTRA1, ID3, IFNA4, IL10, IL11, IL6R, ILF3, IQGAP1, ITM2C, KALRN, KCNK4, KNDC1, LAT2, LLGL1, LMNA, MARCKS, MEN1, MFN1, MIEF1, MKI67, MMUT, MRPL22, MSN, MTCP1, MTMR9, MUL1, MYD88, MYOM1, NDUFS6, NECTIN2, NELL1, NEURL1, NFATC4, NFKBIL1, NMUR2, NOTCH1, NOTCH4, NR2F2, NR4A3, NRG1, NRIP1, NUP85, OPRD1, OPRM1, OR2I1, OR6J1, OSM, P2RX5, P2RX7, PALM3, PAX7, PCID2, PCK1, PDIA3, PDK2, PDLIM7, PEX5, PFN2, PGK2, PHOX2B, PHPT1, PKP2, PLA2G1B, PPARA, PPP1R26, PPP2CA, PRKCD, PRKCE, PRPF19, PRR7, PSMA5, PSMB1, PSMD10, PTGDS, PTGER4, PTK6, PTK7, PYGL, RAB20, RASAL1, RASSF7, RDX, RIMS2, RIOK3, RIPOR1, RND3, RNF10, RNF20, RPL26, RPLP2, RPS6KB2, SCGB1A1, SCN4A, SCN5A, SEBOX, SEH1L, SERPINF1, SET, SETD6, SLC23A1, SLC4A2, SLC7A1, SLC9A1, SLX1A, SMAD3, SMYD3, SOX8, ST3GAL5, STC2, STRADA, STX3, STYXL1, SULF2, SUV39H1, TBC1D10C, TBL1XR1, TERT, TFR2, TH, TLR2, TMEM8B, TNFSF4, TPM1, TRIM24, TRPV1, TRPV2, UBE3C, UBQLN1, UBQLN2, USP25, USP40, UVRAG, VNN1, VPS35, VPS72, XCL1, XCL2, YBX3, ZNF589, ZSWIM6, ZW10
Column: bt-30-1-98-supple2.xlsx-GO_BP-Unnamed_610

Genes (210): ACCS, ACTC1, ALMS1, ANGPT4, APC, APOA2, APOH, ARHGEF2, ARL1, ATAD5, ATRN, AXL, BBS9, BCL11A, BCOR, BIRC5, BOLL, BUB3, CA10, CALCA, CALM3, CAMK2D, CAMP, CBFB, CCHCR1, CCN3, CCND2, CD177, CD80, CDC23, CDK12, CEP85, CFAP100, CLTRN, CPNE3, CX3CL1, CXCL17, CYP26B1, DALRD3, DLGAP5, DUS2, EDEM1, EDEM2, EHD4, EIF2B4, ESPN, FAR2, FOXP3, FRMD7, FUZ, GAL3ST3, GALR2, GATC, GDF3, GIT1, GORASP1, GPRC5B, GRIK5, GRINA, GSR, GTF2A2, GTF2B, GUCY2D, H3C12, HAO1, HCN3, HGF, HLA-DRB3, HMGB1, HMOX1, HP1BP3, HSPB1, HTR1B, ID4, IFNA2, IFNA5, IFT88, IL12B, IL6ST, INHA, INPP4B, INTS3, IRF2BP2, KAT6A, KCNE2, KCNJ8, KCNT2, KDM5D, LAG3, LRRC4C, MAPK1, MAPK7, MAPKAPK2, MATN4, MED1, MELK, MEOX1, MICALL2, MLF1, MLX, MUC1, MVP, MYBPC3, MYCBPAP, NAF1, NAGLU, NDNF, NDUFV2, NF1, NFE2L2, NLRP2, NONO, NPFF, NPM1, NR1H4, NRP1, NUDT1, OR2A2, OR8D4, ORMDL2, OSM, OTX1, P2RX7, P2RY6, PACSIN3, PCK2, PDK4, PELI1, PHB1, PIK3C2A, PITX3, PLA2G2A, PLEKHO2, PRAMEF14, PRKCE, PRR5, PRTN3, PRUNE1, PSEN1, PSMA6, PSMB2, PSMC3, PTEN, PTGIS, PTN, PYCARD, RDX, RELA, RGCC, RHEX, RIPK1, RPL27, RPS2, RPS27L, RPS7, RSPO3, SCARA3, SCARA5, SCN4B, SCN7A, SELENOS, SFMBT1, SFRP1, SGCE, SH3TC2, SHANK1, SHANK3, SIGLEC16, SLC39A3, SLC7A2, SLC9A2, SMAD3, SMAD4, SMARCA2, SMOC2, SSH1, SSH2, SSTR4, STK26, STX4, SYCP1, SYK, SYT3, TAOK1, TEK, TFAP2A, TFPI2, TGFB1, THRA, TLR3, TM9SF4, TNF, TRAF2, TRAPPC1, TRPV4, TSPY2, UBA6, USP14, USP34, UTP20, VCAM1, VILL, VPS37B, VTN, VWA2, WEE1, WNK4, XIAP, XRCC5, ZC3H12A
Column: bt-30-1-98-supple2.xlsx-GO_BP-Unnamed_611

Genes (211): ABHD1, ABHD6, ADAM17, ADCY10, AIRE, ALDH1A2, ANXA1, APP, ARHGAP35, ARID1A, ARRB2, ARRDC3, ATP6V1F, AURKB, BBS4, BCL2L1, BOLL, BRSK2, BST1, BTRC, C1QBP, C2CD5, CACNA1H, CALCOCO1, CAMK2A, CAMKMT, CAND1, CAPN2, CCKBR, CD86, CDC50A, CFC1, CPNE1, CUTC, CYTH2, DARS2, DBNL, DEPTOR, DNAJC30, DNAJC5, E2F8, EDEM2, EHD3, EIF2B3, EIF4A3, EIF5A2, EMC10, ENPP1, EPS15L1, ERLEC1, ERO1B, F11R, FAM20A, FBXO31, FIGNL2, GCM1, GHRL, GRAMD1A, GRIN1, GRM1, GSTM2, GTF2B, GTF2F1, H2BW2, H3C10, HCLS1, HEMK2, HERPUD1, HLA-DRB4, HMGB2, HNRNPM, HP, HSP90AA1, HSP90AB1, HSPA8, HTR2A, HTR5A, IDE, IDO1, IFNA6, IFNB1, IL17A, IL17D, IL7, INHBA, IZUMO1R, JADE1, KCTD17, KDM2B, KDM3A, KIF20B, KLF7, MAD1L1, MAP3K20, MAPK11, MAPKAP1, MCTS1, MEOX2, MINK1, MIS18A, MLH1, MOB1B, MSH2, MTM1, MUSK, MYC, MYO1A, NCAPG2, NDUFA13, NEDD4, NELFCD, NF2, NFIB, NKD1, NKX2-1, NPHS1, NPPA, NPR3, NR1H2, NRG1, NRP2, OR5F1, OSTN, OTX2, OXTR, P2RY1, P4HA1, PDE3B, PFN1, PGP, PIK3CA, PKLR, PLCG2, PLOD3, PLXNA4, POMC, PPP2R5C, PRKAA1, PRKACA, PRKCH, PSMA7, PSMB3, PSMC4, PSMD11, PSMD6, PSMD7, PTH, RAB11A, RAB3A, RCVRN, RFPL1, RHBDF2, RNF40, RPL30, RPS3, RPS8, RRP7A, RTN4RL2, SCN5A, SCN8A, SDC4, SENP1, SFRP2, SHANK1, SHTN1, SLC12A6, SLC39A2, SLC4A4, SLC8A1, SLC9A3, SMAD4, SMARCA1, SNX4, SOCS1, SPATA31C2, SPCS1, STAM, STK3, STMN3, SUMO2, SYNGAP1, TAF1, TDG, TFAP2B, TGFB1I1, TGFB2, TGM2, TLR4, TM4SF20, TMEM161A, TNMD, TOMM7, TPR, TRIM39, TRPV1, TSC1, TUBB1, ULBP2, UNCX, UNKL, USP17L2, USP42, WDR76, WNK3, WNT1, WNT5A, XAB2, XRN1, YBX2, YES1, YTHDF2
Column: bt-30-1-98-supple2.xlsx-GO_BP-Unnamed_612

Genes (207): ABCC8, ACTB, ACTG1, ACTN2, AHI1, ALS2, AMOTL2, ANXA3, AP1M1, AP3B2, AP3D1, APCS, APOBEC3C, APOD, APP, ATP13A5, ATP2B4, ATP5F1B, AXIN1, BCL11A, BCL2, BNC1, C1QBP, C2CD5, CAAP1, CALCOCO1, CAMK2B, CAV3, CCND3, CDK14, CELSR1, CENPT, CFLAR, CHCHD10, CPNE5, CXCL12, DHX33, DNAJC10, DNER, ECSCR, EHD2, EIF2B2, EPX, ETV7, EVL, EXOC1, FBXO31, FIS1, FOXH1, FOXO4, FOXP3, GAL, GBF1, GPAM, GPT2, GRIN2A, GSTP1, GTF2F1, GTF2F2, H3C2, HCRT, HIPK2, HLA-DRB5, HMGCR, HRAS, HS6ST2, HSP90AB1, HSPD1, HTR1A, HTR2B, HVCN1, IFNA7, IFT81, IL18, IL27RA, IL7R, INAVA, ING2, INHBB, KIR2DL4, KLF4, KREMEN1, LAMA2, LPL, MAGI2, MAP1A, MAP2K5, MAP3K7, MAPKAPK2, MET, MLXIPL, MRPS18A, MTRR, MUC1, MYB, MYO5A, NCBP1, NDFIP1, NEXN, NF1, NFKB1, NGF, NPLOC4, NPPB, NPY5R, NR2E1, NR4A3, NRBP2, NRP1, NSD3, NTMT1, NUDT15, OR2A4, OR5AP2, OVOL1, P2RY12, P2RY2, P4HB, PALM3, PARP16, PDE5A, PDGFC, PDGFD, PDPK1, PDZD7, PEAK1, PFN2, PIK3CB, PLSCR1, PML, POLE3, POR, PPP1R9B, PRDM8, PRKCI, PSMA1, PSMB1, PSMD12, PTGS1, PTGS2, PTHLH, PTTG1, PYCARD, RAB1A, RAB30, RAB3B, RAB5A, RBM10, RBPJ, RNF4, RPL27A, RPS3A, RPS9, RSPO1, S1PR4, SCN7A, SCN9A, SELENOS, SEMA5A, SEPSECS, SERPINC1, SERPINF1, SGTB, SLC2A8, SLC2A9, SLC44A2, SLC8A3, SLC9A5, SMAD6, SMARCB1, SMURF2, SNCA, SNRPA1, SOST, SPHK2, SPINK9, STYX, SYNJ1, TAF9, TBK1, TFAP4, TFPT, TGFB3, TGM1, TLR5, TMBIM6, TMEM165, TMSB15B, TNC, TSC2, TSNAXIP1, TWSG1, TXNDC2, UGGT2, ULBP1, UNC5C, USH2A, USP34, VASH2, VTCN1, WNK2, WNT10B, WNT2, WNT5A, YBX3, ZAP70, ZEB2
Column: bt-30-1-98-supple2.xlsx-GO_BP-Unnamed_613

Genes (209): ADAM19, ADGRB3, AIDA, ALDH1A2, AMIGO1, ANAPC2, AQP8, ARHGAP44, ASAH2, ASPN, ATM, ATP6V0A4, BAK1, BOC, BRD3, BRIP1, CACNA1F, CASP3, CASQ1, CCNE1, CD40, CD9, CDC6, CDK5R1, CLDN5, CORO7, CXCL8, CXXC5, DCDC2, DDX25, DNAAF3, EIF2B5, ELMO2, EPHA10, ERO1A, FABP9, FOXK2, GADD45B, GALR2, GFOD1, GKAP1, GLE1, GLP2R, GLRX2, GPAM, GPHRA, GRIK5, GRINA, GRM1, GRM4, GTF2F2, GTF2H1, GTF2I, H2BC12L, HCRTR1, HDGFL2, HIF1A, HIKESHI, HIPK2, HLA-E, HMOX1, HORMAD1, HPR, HRH1, HSPE1, HTR1B, HTR2C, HTT, HYAL1, IFNA8, IGBP1, IHH, ILDR1, INHA, INS, ITGB1BP1, KDM3A, KIR3DL1, KLF15, LAMA3, LRP1, MAP1B, MAP2K1, MAPK1, MCFD2, MGAM, MGMT, MMRN2, MNAT1, MRPS10, MUC2, MYH6, MYO6, NAGA, NDST1, NETO1, NFATC1, NGF, NGFR, NGLY1, NLK, NOX4, NPR1, NR2F2, NRAS, NRP1, NSMCE3, NUMB, OGT, OR52L1, P2RY1, P2RY4, PAFAH1B1, PAQR8, PDCD1LG2, PDZD7, PGF, PGGT1B, PHOX2B, PICALM, PIK3CG, PLCE1, PLCZ1, PMAIP1, PMP22, PMS1, POU4F2, PRKACB, PRKCA, PRKCI, PRKD1, PSMA2, PSMB2, PSMB4, PSMC5, PSMD11, PSMD6, PSME3IP1, PTGS2, PTK2, PTPN1, RAB11A, RAB3A, RAB5A, RAC1, RBM20, RGPD1, RGPD8, RINT1, RNF144A, RNF5, RPL28, RPS10, RPS4X, RSPO2, SCG5, SCN10A, SCN8A, SEC24C, SEMA4A, SETDB1, SHANK1, SIAH1, SIDT2, SLC10A6, SLC11A1, SLC17A7, SLC35F6, SLC39A10, SLC9A1, SMAD7, SNRNP70, SOD1, SP100, SPAG9, SPDL1, ST3GAL5, STC2, STMN4, STRADA, SYT17, TALDO1, TBC1D13, TBX20, TCEA1, TFAP2A, TGM3, TIAM1, TLR1, TMF1, TRIM27, TRPM3, TSC1, TSPAN6, TXNDC5, UBE2W, UBQLN4, UBXN8, VAMP7, VIM, WNT5A, XCL2, XPC, ZBTB7B, ZC3H12A, ZFAND1, ZNF541, ZNF706, ZP3
Column: bt-30-1-98-supple2.xlsx-GO_BP-Unnamed_614

Genes (212): ACOX2, ADIPOR1, ADM2, AMIGO1, ANG, ANKRD27, ANO7, APOA1, APOA2, APOB, ARHGEF7, ASAH1, ASH1L, ATP8A2, BCL10, BCOR, BMP2, BMP6, BNIP3, BRF1, BRINP2, C5AR1, CACNB3, CALM1, CASP1, CASQ2, CCKBR, CCNF, CD14, CD276, CD40LG, CDC20, CFLAR, CHD9, CROT, CSGALNACT1, CTR9, CXCR1, DNAJB14, DRC9, DUOX2, DUOXA1, EGLN1, FASTKD4, FATE1, FBXW7, FCHSD2, FIS1, FOXA1, GDPD1, GGTLC3, GHRL, GPR173, GPX3, GRHL2, GRM5, GRP, GTF2H1, HAMP, HCRTR2, HEG1, HIP1, HLA-DOA, HLA-F, HPX, HRG, HTR1D, HTR2B, IFNAR1, IGF1, IL1A, ILF2, INHBA, INPP5D, IRS2, JAM3, KANSL2, KIT, LAMA4, LGI1, LMO3, LTA, LTC4S, MAG, MAGI2, MAP2, MAP2K5, MAPK3, MAVS, MICALL2, MOS, MUC3A, MYL3, MYO7A, NAGLU, NCKAP1L, NDEL1, NEDD4, NEXMIF, NFATC2, NGFR, NKX6-1, NR3C1, NRAP, NUP214, OR2AG2, P2RX7, P2RY6, PAK1, PAK6, PAPSS2, PDGFA, PDGFRA, PIH1D1, PIK3C3, PIN1, PLCD4, PML, PMS2, POLR2D, POR, PPHLN1, PPP1R12A, PPP2R1A, PRKACG, PRKCB, PRKCQ, PRL, PRPF19, PSMA1, PSMA3, PSMB2, PSMB3, PSMC6, PSMD12, PSMD13, PSRC1, PTK2, PTPN2, PYCARD, RAB25, RAB5A, RAC2, RGS4, RILPL1, RIMBP3, RIOK2, RIPK1, RMND5B, RNF149, RNF40, RNF6, ROCK1, RPL23, RPL29, RPS11, RPS4Y1, S1PR2, SCN9A, SCNN1A, SEC16A, SELE, SEMA4G, SERPINB12, SERPINE1, SERPINE2, SETD2, SFRP1, SH3GLB1, SH3RF3, SHOC2, SLA2, SLC10A5, SLC15A3, SLC34A1, SLC40A1, SLC9A2, SNAP23, SNX12, SOS1, SPATA31A1, SPI1, SPINK8, SYK, SYN3, SYNJ2, TACO1, TBK1, TCHH, TDG, TFAP2B, TFDP1, TIMELESS, TLR1, TLR2, TMEM230, TMF1, TMOD1, TMOD3, TNFSF14, TNR, TRPV1, TSPAN14, TWSG1, WEE2, WNT3A, WNT7A, XCL2, XPO1, ZC3H12A, ZEB1, ZYX
Column: bt-30-1-98-supple2.xlsx-GO_BP-Unnamed_615

Genes (209): ACVR1, ACVR2B, ADAM15, ADGRB1, ADGRE2, AGAP5, ALKAL2, ANAPC4, ANLN, ANXA1, AP3D1, APEX1, APOE, ARSA, ASCL1, ATP7A, ATRX, AXIN2, AXL, BANP, BCL10, BDKRB1, BPIFA1, BRD7, BRF1, BRINP2, CAMP, CAPRIN1, CASP9, CATSPERG, CBFA2T2, CBR4, CCDC136, CCNG1, CD248, CD48, CDH1, CDK5R1, CHMP4C, COLQ, CSRP3, CUL5, CXCR2, ELL3, ERRFI1, ESYT2, FERMT3, FOXA2, GPX4, GRHL1, GRM1, GSDMD, GSPT1, HAMP, HFE, HK1, HLA-G, HRAS, HTR1E, HTR2A, IAPP, ICA1, ICAM1, IFNA10, IFT140, IL1B, IL1R2, IL2, IL20, ILF3, INHBB, INPP5K, INSIG1, IRGM, JPH4, KCNK4, KEAP1, KIAA1217, KIF14, KIF18A, KIF1A, KLRC2, LAMA5, LGR5, LMO3, LTF, MAP2, MAP3K7, MAP4, MAPKAPK3, MED12, MESP1, MIB1, MKS1, MPC1L, MRE11, MUC4, MYH14, MYL4, MYO9A, NAA50, NAB2, NANOS1, NAPA, NAT10, NEDD4, NEUROG3, NFATC3, NODAL, NOG, NOX4, NR3C1, NRCAM, OAZ1, PAIP2, PAK1, PAM16, PAPSS1, PCK1, PDGFRB, PDIA3, PHIP, PIK3C2A, PIN1, PINK1, PKD1, PNPT1, POF1B, POLR3B, PRKCD, PRNP, PROX1, PRR7, PSMA2, PSMA4, PSMB3, PSMB4, PSMB5, PSMD1, PSMD13, PSME1, PSME3IP1, PTGR3, PTK2, RAB29, RAB6A, RABGEF1, RABIF, RAC3, RDH11, RHOBTB1, RNF114, RNF121, RNF34, ROCK1, RPL10A, RPL31, RPS12, RPS5, SCN10A, SCNN1B, SELL, SEMA7A, SERPINB2, SERPINE3, SIAH2, SIRT7, SLC25A4, SLC39A5, SLC5A7, SLC8A2, SLC9A3, SLIT2, SMARCA4, SOX9, SPHK1, SRC, ST6GALNAC1, STBD1, STK26, STRA6, SYK, TCP1, TERF2, TFAP2C, TFF1, THRA, TLR2, TLR3, TMSB4X, TMX3, TNF, TNFSF9, TOP2B, TRIP10, TRPA1, TUFM, ULK1, UTP3, VPS28, VSX2, WDR91, WNT1, WNT4, XDH, XRCC3, ZC3H12A, ZFYVE28, ZMYND15
Column: bt-30-1-98-supple2.xlsx-GO_BP-Unnamed_616

Genes (203): ABT1, ACACB, ADAM15, ADCY10, ANXA2, APOBEC1, ARHGAP28, ARHGEF5, ATP5F1B, ATP5F1C, ATP5F1D, BNIP3L, BPNT2, BRCA1, BTRC, CALM2, CAPN1, CASR, CATSPER3, CATSPERG, CCNG2, CD19, CD22, CDC25A, CHMP4A, CNOT3, COLEC11, CUL7, CXCR4, DOCK5, DPP7, EIF4A3, ENPP2, ESPNL, EXOSC5, FBXL8, FER1L5, FGF23, FOXH1, FOXRED2, FZD9, GATC, GPER1, GRB2, GSK3A, GSS, HES1, HFE, HK2, HLX, HRH1, HTR1F, HTR2B, ICAM1, IDH2, IFNA13, IGF1R, IL10, IL2, IL26, IL6, ILK, INPP5B, INSM1, KCNIP2, KCNK15, KIDINS220, KL, KLF4, KLHL15, KLHL22, KLRD1, KREMEN1, LAMB1, LGMN, LIN7A, LOC102724197, LTF, LYN, MAP6, MAPK1, MC1R, MIB1, MKKS, MLLT3, MUC5AC, MYO1D, NAA15, NAP1L2, NCAM2, NDFIP1, NEDD8, NEURL1, NFATC4, NLGN2, NLGN3, NLRP10, NOS3, NR2F1, NTF4, OAZ2, OGFOD1, PAK2, PCNA, PDGFRA, PGF, PGLYRP1, PIGQ, PIK3CD, PINX1, PKD1, PKD2, PLA2G6, PLCZ1, POLB, POLR3E, PPARA, PRKCZ, PRKN, PROX1, PRR16, PRR7, PSMA3, PSMB5, PSMB6, PSMD2, PSME2, PTAFR, PTPN9, PTPRN, PYCARD, RAB11A, RAB27A, RAC3, RACGAP1, RAD18, RAF1, RBX1, RDH11, RHBDD1, RMND5A, RPL32, RPL5, RPS13, RPS6, RPS6KA5, RTN4, RYR2, SCNN1A, SCNN1D, SELP, SENP1, SERINC1, SERPINI1, SETD2, SFRP2, SGPL1, SGSM3, SIAH1, SLC25A33, SLC35B4, SLC8A1, SLC9A5, SMAD4, SMARCB1, SMOX, SMYD3, SOCS5, SPAG1, SS18L2, STC2, STRA8, STS, TAC1, TAF7L, TBK1, TBX1, TBX20, TEC, TET1, TFAP4, TGFB1, THEM5, THRB, TLR4, TMED9, TMX4, TNF, TNNT1, TRIB3, TRIM34, TSC1, TXK, USP44, USP47, VN1R2, WASF1, WASL, WNK1, WNT3, YES1, YWHAE, ZBTB7B
Column: bt-30-1-98-supple2.xlsx-GO_BP-Unnamed_617

Genes (205): AACS, ACOT13, ACP5, ACTA1, ADAM12, ADAM17, ADAM9, ADIPOQ, AFDN, AIMP1, ANTXR1, ANXA13, APOD, ARG1, ARHGEF5, ATP6V0A4, ATP6V1A, BABAM1, BDNF, BMI1, BMP4, BOK, BRD7, BTRC, C5AR1, CALM3, CAMK4, CASP1, CD163, CD74, CD84, CDC25B, CDC42, CDK1, CHMP4A, CLEC4D, CNOT7, CPNE3, CRACR2A, CRIPTO, CRLS1, CYP26B1, DERL3, DNAJA1, DTNBP1, DUOXA2, DUSP22, EIF3CL, EIF3E, EPC1, EPHA6, EPX, FATE1, FBXL18, GLDN, GLI3, GRB7, GRM4, GSK3B, GSTA1, GUCA1A, HAP1, HBA1, HCAR2, HCN2, HDAC7, HECW2, HES4, HGF, HLX, HMGB1, HOXA5, HRG, HTR2A, HTR2C, ID1, IFNA14, IFT20, IL11, IL20, IL2RA, IL33, ILK, INAVA, ING1, INSL3, IQGAP1, ITIH5, KCNK9, KEAP1, KLF4, LAMB2, LAPTM4B, LDLRAD4, LRRC8A, MAEL, MAG, MAPK3, MAPT, MATN4, MCC, ME1, MUC6, MYO9A, MZT1, NBN, NDEL1, NDN, NDUFB11, NELL1, NFE2L2, NGRN, NIN, NKX2-1, NLE1, NOTCH1, NOTCH4, NR0B2, NR2F2, ODAM, OPRL1, OXR1, PAK3, PAN2, PAX1, PAX5, PCNA, PDGFB, PDP2, PECAM1, PELI1, PIH1D1, PIK3CA, PIK3R1, PKD2, PLA2G1B, PLXDC1, PLXNA4, PRKCE, PRKDC, PRR5L, PRSS2, PSMA4, PSMA5, PSMB4, PSMB6, PSMD3, PTAFR, PTK7, PTPN6, PVRIG, RAB27B, RAB39A, RALA, RBPMS2, RGPD6, RIMKLA, ROR2, RPL11, RPL34, RPS14, RPS7, RTL4, SAP30BP, SCG2, SCNN1B, SCNN1G, SELPLG, SEMA5B, SEMA6D, SERPING1, SH3GLB1, SHANK1, SIAH2, SLC12A1, SLC35B2, SLC45A3, SLC8A3, SMC1A, SNX10, SOX17, SPAG4, SPATA20, SPIRE2, SSH1, SSRP1, TFDP1, TFF2, TGFB1I1, TICRR, TLR5, TNFAIP3, TNNT2, TP63, TRHDE, TRIP13, UQCC1, VN1R3, WASL, WNT3A, WNT5A, YWHAG, ZC4H2, ZKSCAN3, ZNF580
Column: bt-30-1-98-supple2.xlsx-GO_BP-Unnamed_618

Genes (206): AAAS, ADAMTS12, AICDA, AKR1C3, ANGPTL4, APH1B, ARSB, ATM, ATP6V1B1, AVP, AXL, BARHL2, BDKRB1, BIRC2, BMAL1, BRCA2, BRD7, CAPN6, CATSPER3, CC2D2A, CCDC62, CCL3, CD164, CD2, CD79A, CDC25C, CNOT8, COL18A1, CUEDC2, DEGS1, DHX58, DOK5, DYSF, EGLN1, EIF2AK4, F2RL3, FAM135A, FASLG, FBXL17, FFAR4, GADD45GIP1, GINS1, GJC2, GPER1, GRHL3, GRIA1, GRM4, GSK3A, GSN, GSTA2, GUCA1B, HCAR2, HDAC7, HIF3A, HLA-E, HMGB1, HMGB2, HMX3, HOXA11, HSPA5, HTR2B, HTRA2, HUS1, IFNA16, IGFBP1, IL12A, IL21R, ING2, INS, INSL4, IQGAP1, KLHL6, KLK6, KPNB1, LAMB3, LANCL2, LEPROT, LGALS13, MAP3K13, MAPK6, MARK1, MCF2, MCM8, MECP2, MFN2, MICAL1, MISO1, MMP9, MTMR3, MUC7, MYCBPAP, MYO9B, MZB1, NAV3, NCF1, NDP, NEU1, NFE2L1, NGFR, NPM1, NPPB, NRDE2, NRG1, NRP2, NUSAP1, ORAI1, OTOP3, OXA1L, PAWR, PAX2, PCDHGA4, PDGFRB, PDLIM7, PDX1, PERP, PIK3CB, PIN1, PKHD1, PLA2G2A, PNLIPRP2, POMT2, PPARG, PPT1, PRDX2, PRKN, PRMT7, PSEN1, PSMA5, PSMA6, PSMB5, PSMB7, PSMD4, PSMD6, PTK6, PTPN11, QRSL1, RAB5C, RALB, RAPSN, RC3H2, RECQL5, RERG, RGPD2, RPA4, RPL35A, RPS15, RPS7, RPS8, RTN4, SCNN1D, SCP2, SLC12A2, SLC22A17, SLC35B3, SLC9A1, SNCA, SNX27, SPAG9, SPAM1, SPOCK3, SPSB1, SREBF1, STIM2, STK24, SYNJ1, SYNPO2L, SYT17, TAOK2, TARBP2, TAS1R2, TCHP, TFDP2, TGFB1, TGFB2, TIMM21, TJP1, TLR5, TMEM165, TMF1, TNFRSF1B, TNNT3, TRA2A, TRAPPC12, TRIM46, TRPA1, TRPV5, TSLIG3B, TUG1, TULP3, TYMS, UAP1L1, USP5, VN1R4, VPS11, VWA2, WDR82, WFDC1, WLS, WNT3A, WNT7A, XRN1, YTHDC2, YTHDF2, ZFP36, ZFYVE9, ZNF16
Column: bt-30-1-98-supple2.xlsx-GO_BP-Unnamed_619

Paper: PMC8724844 (part 111 of 138)
